Paper: PMC9825566
Gene lists read by software from the paper's tables and supplementary files (Rummagene). Names were converted to human gene symbols, whatever the organism studied; row order is not kept.

Column: gkac1085.nxml--Target
Caption: The number of bioactivity points increased by 1**2**  New human drugs with novel mechanisms of action, approved since the DrugCentral 2021 releaseCDAFNTA,BCSNK1EMOCS1KRASFKS1EPAS1C5AR1UL97FOLR1PKLRMYH7P2RX3AHRSLC10A1C3NPR2GPR119EBOV GPANGPTL3SRdRpAPPIL17FIL13TSLPC1SLAG3ANGPT2FCGRTTACSTD2TNFRSF17F3IGHG1-4TFRCHLA-AHAO1MAPTSLC7A5KLK3FOLH1
Genes (34): AHR, ANGPT2, ANGPTL3, APP, C1S, C3, C5AR1, CDA, CSNK1E, EPAS1, F3, FCGRT, FOLH1, FOLR1, GPR119, HAO1, HLA-A, IL13, IL17F, KLK3, KRAS, LAG3, MAPT, MOCS1, MYH7, NPR2, P2RX3, PKLR, SLC10A1, SLC7A5, TACSTD2, TFRC, TNFRSF17, TSLP
